Paper: PMC11912749
Gene lists read by software from the paper's tables and supplementary files (Rummagene). Names were converted to human gene symbols, whatever the organism studied; row order is not kept.

Column: research.0634.f1.pdf-1-Antibody
Genes (6): CD163, ALB, HMOX1, YAP1, PCNA, CYP3A4
